Paper: PMC11218112
Source: Rummagene, which extracts columns of genes from supplementary tables. Genes are given as human symbols even where the study used another organism, and not in the table's order.

Column: 12864_2024_Article_10465.nxml-Table_3-Unnamed_4
Genes (8): ARHGEF10 STARD9 NUCB1 PTPN21 ZNF227 ADH7 LRTM3 DNAH9

Column: 12864_2024_Article_10465.nxml-Table_4-Unnamed_3
Genes (9): MDC1 MCM9 SIK1 CNTNAP3 FREM2 PKHD1L1 AKAP11 SGCB ASPM

Column: 12864_2024_Article_10465.nxml-Table_5-Unnamed_3
Genes (11): SYTL2 NEK3 HDLBP ZNF473 NLRP13 AKAP11 IGSF10 PTCD1 CRYBG3 MIA2 ABCA13

Column: 12864_2024_10465_MOESM2_ESM.xlsx-Supplemental_2-Unnamed_3
Genes (9): HPS5 ZNF280B BPNT2 DNAH9 TOP2A TEX14 PSMB6 PLEKHM3 ZNF280A

Column: 12864_2024_10465_MOESM2_ESM.xlsx-Supplemental_3-Unnamed_3
Genes (19): ZNF331 NAB1 PRSS22 CUEDC1 HACD4 RAI1 SLC24A2 COX15 SPAG5 NPAS4 NGEF NTPCR KIAA1671 MCMBP BTBD16 CLEC12A EML5 OCA2 NOP2

Column: 12864_2024_10465_MOESM2_ESM.xlsx-Supplemental_4-Unnamed_4
Genes (12): DNAH9 NUCB1 AKAP11 SGCB NEK3 SIK1 LRTM3 PTCD1 MCM9 NLRP13 HDLBP ABCA13
